Paper: PMC9164146
Source: Rummagene, which extracts columns of genes from supplementary tables. Genes are given as human symbols even where the study used another organism, and not in the table's order.

Column: JEV2-11-e12232-s013.xlsx-hTERT-HPNE_Unique_DEGs-hTERT-HPNE_Unique_DEGs
Caption: Supporting Information  Click here for additional data file
Genes (583): CCDC89, DYNC2I1, NRK, RNF168, ISL1, ALKBH8, ZZZ3, TASOR2, AHR, SNTB1, PREX1, ARRB2, ADGRL4, ZC3H7A, ZNF518A, ALDH1L2, HSPA4, CNOT1, STAG1, SPARC, SP140, ACAT2, LRIG2, IL1RAP, TRIB3, SLC25A35, ENDOD1, BID, PPP1R18, RECK, IRS2, TNFAIP2, SAC3D1, TRIM3, BRAF, CASP6, TSPYL1, DMD, PGGT1B, AAK1, DR1, TMSB4X, TBXA2R, TIPARP, JMJD1C, COMT, C11orf87, ARHGAP10, SPRY4, ZNF318, RERG, TBCCD1, CLCF1, KLF15, RPGR, MPST, ANKRD11, ZNF699, WDR36, TTC29, AR, KCNJ2, CHAC1, EFCAB14, PACSIN3, RTKN, RAP1B, ARHGAP5, FGD4, HIVEP1, TRIM25, H3-3B, RAP1GAP, SH3TC1, ETV5, PDPK1, DCAF10, FBXO33, H1-0, MOSMO, GTF2A1, RYBP, INTS10, TMEM97, GSTO2, ZNRF3, PTPDC1, ACSL1, SIAH2, ARFGAP1, AIMP2, UTP25, RASGRF2, VMA22, TTC39B, CPSF2, AIFM2, MIEF2, SLC38A9, YAP1, PIAS3, TRIOBP, DOK4, ADNP, SMOX, BMAL1, SLC25A33, REL, LAP3, SHISA4, GSTT2, MYO18A, NDUFAF4, RUSC1, DUSP12, ZFYVE16, ZNF444, SSH2, ARHGAP33, VANGL1, PDZD7, GPATCH8, AMPD2, LATS2, EVA1B, LRRC45, PTPRU, HSDL2, IRF2, NR2F6, SOX9, IL15, TCF21, DENND2A, DOK1, TNRC6C, HOXB4, SLC25A39, MACIR, XPOT, DAGLB, WDR75, TFB1M, RAB6B, RIGI, ST3GAL6, OSBPL8, SCARA3, PATL1, C3AR1, GADD45A, TGDS, HTR7, CD4, KLF7, KLHL3, OPTN, NOC3L, WDR70, PTX3, PRKCI, SYNE1, BATF2, ZNF786, HOXB5, CAVIN2, TGIF1, SLC38A2, CPSF6, HDGFL2, IRF1, ERBIN, NCOR2, SHC3, EPB41L5, CHD2, LRRC8A, STK40, ITPRID2, FOXC1, BRD8, OAS1, SRRM1, UBALD2, TJP1, NHLRC4, HOXB6, USP40, RNF138, NHLRC2, NOL3, HECTD3, ALDH1A3, ZNF644, TARBP1, LONP2, NPAS2, ZNF697, SHROOM3, NT5C3A, CALB2, MED13L, UBAP1, MVP, EIF1, CX3CL1, ITPR3, CAMSAP2, COL1A1, ZNF468, CAB39, E2F7, MINDY3, TRMT61A, ZMYM4, HAND2, TCEA1, ANKS1A, PRR14, STX10, PPP6R3, MAMSTR, SERPING1, ZNF148, ZNFX1, ATF3, RPS27L, ZC4H2, CTNNBIP1, TMEM161B, EPOR, INO80E, SNAI2, IGFBP6, MBOAT1, TRIM62, PDE4B, TMEM25, NFE2L1, PSMG1, NEK6, LIMS1, MSMO1, ZNF532, NEURL1B, PITRM1, MED1, RETREG3, SH3BP4, TNIP3, ATF1, C11orf96, SPRED2, CCSER2, CSRP2, ENOSF1, USP32, TRMT11, GSDME, LMOD1, PDHX, ARAP2, SLC25A37, COX10, SLC25A42, SQLE, GATA3, IL34, ACLY, COL1A2, SAMD14, CTHRC1, ARL8A, B4GALT5, NES, AKAP11, LDAF1, ANKZF1, ALKBH7, ZNF146, NECAB1, BCAT1, CALD1, RAB20, MAPK7, ANKRD28, NSD3, SPOP, KCNJ8, PSAT1, TBC1D19, SLC7A5, INAFM2, TRIM5, KLHL22, STK4, CARD9, HDAC6, TRADD, ABLIM3, TNFAIP6, VDR, ATP11B, TANK, PPP1R15B, KCNAB2, GNAQ, SNPH, KBTBD8, NAF1, ITPKA, UNC45A, SLC22A15, ANKRD16, CCDC59, LACC1, GRB10, C17orf75, DOCK9, PCNX1, COLEC10, FAM241A, TMEM51, SLC25A25, PXYLP1, ARRDC4, PIM2, GNAI1, ARFGEF1, STAM, MBD1, AFF3, SIX1, ARL4D, CCDC91, MED13, N4BP2, ALPK2, SCAF8, EMILIN1, SLC38A1, SESN2, SAMD9L, BACE1, KCTD16, TAP1, FOXF1, SPTSSA, TMEM121, BANP, EEIG2, NR2F2, TAB3, SLC43A3, DACT1, TBC1D4, CSNK2A1, RAB27A, RITA1, FGFR1, PCED1B, PHLDA1, NRP1, TRMT5, LAMTOR4, ELN, TIGD2, EXOSC6, ELK1, CPM, PDE7B, EOLA1, MAFG, FDFT1, SYNGR2, ARB2A, PHKG2, NGF, MAP3K3, ATP11A, RALA, SOCS4, EIF2S2, UGGT2, DLC1, GPLD1, BMP2K, MAP4K3, RNF111, IGF2R, TMEM14A, COL5A2, EXTL3, TST, TRUB1, KCNH1, EFNB3, MARVELD1, KYNU, FLVCR1, EBF2, ITPR1, MTX3, VWA1, ZSWIM1, ARFGEF2, GOLIM4, KICS2, SERPINB1, UPP1, SET, ZNF518B, PFKL, WDR37, PRRC1, HMGCR, NFE2L2, SNRNP48, TCIM, RNF135, CLTCL1, ZNF692, DHRS1, HSD17B7, COX6B1, FGD1, DDB2, ARRDC3, MAVS, STAT1, SPIRE1, CHD3, SGTA, TMEM50B, SCN8A, UBE2E1, NFX1, TRPC6, FST, REST, SLC19A1, CBR3, KIF2A, XPO1, NAA16, TNFRSF10B, MX1, KLHL2, CHM, FMNL2, HGS, IFNGR2, DYRK3, RAB39B, ZC3H7B, EP300, PITX2, CNP, RHBDD1, PPP1R9B, PROSER1, ARHGEF2, RIF1, AGO2, CLASP1, PTPRK, HSD17B4, CIC, RGS7, GALK1, TPBG, MAP3K5, BLTP3A, LFNG, JDP2, JAGN1, DDX60, ZP1, DCUN1D3, CREB5, MVK, TMOD2, TSC22D4, MAPK6, IRAK3, SH2D5, BLVRA, PDS5A, TMEM33, PAIP1, CITED2, WDR91, TRIM44, RPL36AL, ZFAND3, ZNF770, DIXDC1, ABHD17A, GALNT3, LRCH4, DTX3L, VSIR, PLEKHG3, ACTR6, IARS1, FERMT3, GAMT, CMKLR2, GUF1, UST, WASF1, LATS1, CCNT1, IRF7, PFDN5, VSIG10, MAPRE2, CLOCK, NXPH4, RGS4, TCIRG1, ST6GALNAC6, TAP2, VTI1A, GAL3ST2, PHLPP1, ARL14EP, GCH1, ZNF507, DDR2, B3GALT4, NPR3, GCLM, CABLES2, SLC9A6, OSBPL3, TNPO3, FAM13B, ABHD8, MSC, CCDC88B, UBE3A, TRAF1, BRD4, SBNO2, PHETA2, MCEE, PHF20L1, OTUD3, DENND11, SMG7, CTR9, RAB26, HPS6, ARID1A, ARSL, SMURF1, FURIN, CD55, HMGCS1, PIP5K1C, EFNA3, BAHD1, PUM2, THAP2, ROBO3, FKBP7, SECISBP2, PIGO, FLRT1, ABI3, IFNGR1, ZFAND2B, EEF2K, GTF2H1, ESS2, CHPF2, INTS6, RMND1, MALT1, ZFP91, GTPBP2, CDC42EP1

Column: JEV2-11-e12232-s013.xlsx-hTERT-HPNE_Unique_DEGs-Unnamed_1
Caption: Supporting Information  Click here for additional data file
Genes (586): JDP2, SH3TC1, MSMO1, DOK4, ZSWIM1, SPIRE1, FMNL2, PCNX1, GTPBP2, TRIM62, ALDH1A3, DMD, SCN8A, VMA22, TMEM51, ENDOD1, TSC22D4, SPARC, TCF21, ZFAND2B, MAPK7, CSNK2A1, MAP4K3, NGF, DENND11, GALK1, LRRC8A, PXYLP1, DYRK3, TSPYL1, DACT1, TGDS, FAM13B, MAPRE2, ST6GALNAC6, LDAF1, RERG, IRF1, NRK, PIGO, GSDME, USP32, BMAL1, TMEM161B, FOXC1, TMEM14A, DDX60, RNF168, PHF20L1, RNF111, CHM, EPB41L5, SPTSSA, AR, FERMT3, NHLRC2, LRIG2, ATP11A, H3-3B, CNP, SYNGR2, BCAT1, PDE4B, SLC38A1, MPST, UBE2E1, DHRS1, TRIM5, CTR9, ARHGAP5, SMURF1, SIX1, GPLD1, ZNF146, HTR7, IGF2R, SCAF8, TRAF1, TRIM44, IFNGR1, CAB39, OSBPL3, ARHGAP10, ARB2A, MACIR, TBC1D19, RHBDD1, ZNF518B, ANKRD28, MCEE, PIP5K1C, KCNAB2, ATF3, HOXB6, RMND1, AGO2, TMEM121, TRADD, ITPKA, CTNNBIP1, PHKG2, SERPINB1, ZNF692, KCNH1, HGS, WDR75, RAB27A, CHD3, CSRP2, EFCAB14, ETV5, ERBIN, ZNF644, AFF3, WASF1, KICS2, SET, ABHD17A, BRD8, CAVIN2, CREB5, INO80E, TAB3, SLC9A6, SNTB1, SLC25A39, SSH2, TFB1M, HMGCR, ZNF318, GPATCH8, UST, NECAB1, DYNC2I1, TBXA2R, SPOP, SMOX, NOL3, RAB39B, SPRY4, TRIOBP, GSTO2, ZC3H7B, CCDC91, BRD4, KLHL2, BID, RPGR, CPSF2, RAP1B, ST3GAL6, CPSF6, ACLY, TNIP3, NHLRC4, KCNJ8, CARD9, PPP6R3, TASOR2, MOSMO, CCDC89, TMEM25, MTX3, ALKBH8, GUF1, PAIP1, EP300, ZMYM4, ZC4H2, TTC39B, CABLES2, TCIRG1, GAL3ST2, NFX1, MAMSTR, ANKRD16, STX10, ESS2, NCOR2, NRP1, MSC, BACE1, EVA1B, NT5C3A, HDGFL2, PIAS3, ARFGAP1, HIVEP1, LATS2, KLF7, RIGI, MED13, PPP1R9B, SLC25A42, NR2F6, MED1, TIPARP, IARS1, ADGRL4, ACTR6, UBAP1, VTI1A, UBE3A, RGS4, GADD45A, MED13L, PDHX, TRMT5, TGIF1, SLC22A15, ABHD8, TNPO3, REST, ARFGEF1, PITRM1, PSAT1, NAF1, B4GALT5, OTUD3, AHR, KLF15, TMEM97, IL34, HSD17B4, PDZD7, STAT1, DIXDC1, LRCH4, ARRDC4, SESN2, PIP4K2B, HSDL2, HMGCS1, EEIG2, KLHL3, SERPING1, MYO18A, CLOCK, CCDC88B, CASP6, ZNF770, CHAC1, THAP2, GTF2A1, SHROOM3, PACSIN3, ZNF507, EXOSC6, CIC, EFNB3, ARL8A, SLC25A37, RNF138, XPO1, E2F7, IL15, VANGL1, MAP3K5, ALKBH7, ELN, C11orf87, INTS10, SP140, ARHGEF2, ARFGEF2, SLC7A5, RECK, STK4, TIGD2, TRMT61A, ATF1, COMT, FST, NFE2L1, WDR70, TNRC6C, OSBPL8, LMOD1, GOLIM4, PTX3, YAP1, RGS7, ZNF532, HECTD3, MVK, SMG7, TNFAIP2, GTF2H1, RAP1GAP, ACAT2, WDR36, ITPRID2, USP40, SAC3D1, IGFBP6, PATL1, ARHGAP33, SLC19A1, C11orf96, MALT1, COX10, CBR3, LAP3, PITX2, TTC29, MBD1, ELK1, ZNF786, PLEKHG3, RASGRF2, EPOR, RITA1, FLVCR1, SLC25A33, PIM2, MIEF2, RYBP, CCSER2, PREX1, PCED1B, COL1A1, COL1A2, RIF1, GALNT3, DCAF10, VWA1, TARBP1, NXPH4, SH3BP4, EEF2K, MAPK6, UPP1, CDC42EP1, NPAS2, DENND2A, FGD1, HPS6, PDE7B, TPBG, ZNFX1, BAHD1, INTS6, NR2F2, ANKRD11, SECISBP2, ARID1A, TMEM50B, SQLE, LAMTOR4, ZNF468, PFDN5, SLC25A35, SCARA3, CPM, UBALD2, MBOAT1, EFNA3, UTP25, LONP2, FDFT1, NDUFAF4, CCNT1, HOXB5, NAA16, LRRC45, RETREG3, SLC25A25, SYNE1, SIAH2, KLHL22, TAP2, C17orf75, VDR, FGFR1, JMJD1C, FLRT1, CHD2, RTKN, TRPC6, PHETA2, EMILIN1, BLVRA, SBNO2, TAP1, ACSL1, KCNJ2, RAB6B, PTPDC1, SHISA4, LATS1, GCH1, CD4, TRIM3, TMOD2, TMSB4X, NES, FAM241A, TRMT11, OAS1, CCDC59, ZNF697, ARRDC3, ANKS1A, SOCS4, ARL14EP, N4BP2, TJP1, RNF135, SLC38A2, SNPH, AKAP11, RASL10B, AIFM2, DTX3L, DUSP12, SHC3, B3GALT4, FKBP7, ZFYVE16, GATA3, TANK, FURIN, MINDY3, SAMD14, ARSL, TRIB3, SOX9, SLC38A9, CX3CL1, EOLA1, GRB10, LIMS1, DDR2, GAMT, EIF1, FBXO33, GCLM, GSTT2, BMP2K, NOC3L, ZZZ3, WDR37, SNAI2, UGGT2, SAMD9L, HOXB4, HSD17B7, PPP1R15B, IL1RAP, ARAP2, TCEA1, TST, REL, RALA, BATF2, BANP, TBC1D4, NEURL1B, ZNF444, PDPK1, VSIG10, NSD3, TNFAIP6, CTHRC1, HSPA4, LACC1, RPS27L, TBCCD1, ACACA, MX1, ABLIM3, BLTP3A, NEK6, LFNG, KIF2A, KCTD16, C3AR1, MAVS, IRF2, ITPR1, ALPK2, AIMP2, PSMG1, PRR14, CAMSAP2, PHLDA1, COLEC10, SNRNP48, CITED2, CALD1, NFE2L2, GNAI1, XPOT, PDS5A, FGD4, DR1, FOXF1, RUSC1, EXTL3, ZNF148, HDAC6, PRKCI, ZNF518A, ZP1, MARVELD1, PFKL, DDB2, KBTBD8, STK40, STAG1, IRF7, COX6B1, ZFAND3, PROSER1, CLASP1, TRUB1, SH2D5, PPP4R3B, H1-0, ATP11B, DAGLB, PGGT1B, CHPF2, PUM2, CLCF1, DOCK9, EIF2S2, ALDH1L2, TMEM33, IRAK3, MVP, PPP1R18, TCIM, PTPRU, KYNU, SPRED2, ARL4D, ROBO3, ISL1, ZNF699, ENOSF1, ZC3H7A, HAND2, ZNRF3, TRIM25, RAB20, STAM, PRRC1, NPR3, PHLPP1, DLC1, JAGN1, DOK1, WDR91, SGTA, DCUN1D3, OPTN, GNAQ, VSIR, EBF2, SRRM1, TNFRSF10B, AMPD2, MAP3K3, RPL36AL, ABI3, AAK1, ZFP91, COL5A2, CMKLR2, PTPRK, ITPR3, IFNGR2, SLC43A3, BRAF, MAFG, CNOT1, ADNP, CALB2, ARRB2, RAB26, IRS2, ANKZF1, UNC45A, CD55, CLTCL1

Column: JEV2-11-e12232-s013.xlsx-Common_DEGs-HPDE-H6c7_and_hTERT-HPNE_Common_DEGs
Caption: Supporting Information  Click here for additional data file
Genes (348): GPRIN1, TAF6L, ZNF827, SLC25A1, PKD1, ZC3H15, CSNK1G3, ADO, CNPY4, PAX8, PIF1, CHRAC1, SRSF4, C1orf21, CCDC50, LTAP1, ABCD3, FCMR, ADM2, MAP3K6, BAG3, HNRNPLL, SLC1A5, RNF41, ZNF202, MARK2, IFRD1, ZCCHC8, LRFN1, ASNS, AFF1, STK24, NFYC, TTC17, TXNL4B, OSBPL6, HYLS1, NFIL3, SHOC2, ZFP69B, CNOT6, LYPLAL1, TMEM267, TAOK2, SLC1A4, ATXN7, KIF26B, CYP1A1, COX19, PCK2, EVC2, ABL1, FAABTP, RTL8B, KDM7A, ARHGAP26, UBE2E2, LGR4, MOCOS, MYORG, DDX60L, LONRF1, MARS1, NMT2, CDAN1, GTF3C2, ANXA9, THAP6, ITSN2, RPAP2, SCRN1, TBX3, TMEM209, GPX3, FBXO42, ELOVL6, MFHAS1, EHD2, RAB3GAP2, FBXO9, GARRE1, GOLGA7, TMEM185B, AKAP10, DMTF1, SLC9A1, ZBTB10, PTER, IDI1, HSPA1B, CNBP, ASB8, AGFG2, PRMT6, DNAJC2, HEY1, APEX1, MTMR9, TIMM44, MYL6B, RIPOR1, ME2, MAP1LC3B, PRELID3A, DNAAF9, SLFN5, KANK2, TRIM47, RNF19A, ZNF771, YES1, DHRS2, CCDC122, STX3, LRRC49, MECOM, TOLLIP, ZMAT2, GIN1, NDUFS3, KBTBD4, JOSD1, RAD9A, HERPUD1, SNAPIN, GATAD1, OAS2, SEPTIN9, AKT3, BRAP, RSRC2, ZBTB43, AP1AR, PYM1, GATA6, MOSPD2, PIGV, ERFE, MTFR1L, NHERF1, ATP6V0A2, ZNF773, DENND3, SCN9A, SPG7, R3HCC1L, RNASEL, MTHFD2, DBI, KDM5C, TIPE1, CLIP1, SLC39A10, NXN, LBR, ZNF341, GALNT2, LPCAT1, ZNF623, OXNAD1, ZDBF2, SFXN3, HSPA1A, DGKH, LARP1B, RUNX1, FAM229B, DDIT3, NT5C2, TSSK6, TSPAN12, SUOX, UBE2W, CCNK, DDHD1, GOT1, TRAPPC10, OSGIN2, MBTPS2, ATAD1, NSDHL, RSL24D1, AZI2, GMEB2, CDKN2AIP, CBARP, REXO1, YJU2, RCOR2, CARS1, DUS4L, SARS1, RNF169, ZCCHC9, STRN3, YARS1, PASK, KDSR, GLT8D1, EIF3G, BACH1, GPBP1L1, ETS1, SLC9A8, SDAD1, NAA35, TAF2, GARS1, IQCB1, KCMF1, UQCRB, WARS1, BEST1, AMMECR1L, PNN, USP53, ACTR1A, POLR3C, SOWAHC, CAMSAP1, CEBPG, SUDS3, NMD3, SLC61A1, GADD45B, NOTCH1, CBS, ZRANB2, ULBP1, VAC14, AIRIM, MTRR, TLCD5, ZXDB, POLR1F, TAMM41, HEXIM1, TSLP, POLH, FYRD1, PRCP, ARL5B, MINK1, ALOXE3, RMC1, CEP104, CEP120, HSPA9, TMEM87B, FBXL3, CSRNP2, CENPS, CEP131, ZFYVE21, FOXJ2, PRNP, CDC42EP4, ZFAND1, FAM50B, XAF1, BBS10, SCP2, ITM2C, CBR1, ATXN2, TLK2, CYP20A1, SLC25A46, ZDHHC21, ZRANB1, HSPA8, ZNF850, BTF3L4, RAP2C, SHMT2, CDK10, AK6, PSEN1, ZNF274, REPS1, RAB7A, UBIAD1, MAGED1, ARRB1, TMX3, NOAZFP, TUBE1, HSPA2, POMGNT2, TERF2IP, S1PR5, ZNF217, ASAH2B, SRRT, SSBP4, MAGEH1, SMG9, SLC35F6, RP9, TCF12, CDC37L1, RABGGTB, ALKBH3, PXMP4, LARS1, ZNF134, LEPROTL1, PLRG1, GUCY1B1, LRRC20, NARS1, MED24, PRTFDC1, MCTP1, RAB23, FYN, APLF, SUPT20H, PARP8, OAZ2, MRI1, HMGN3, CMTR2, ENG, WAC, SLC3A2, MXD1, ATXN2L, HINT3, MYPOP, PSPH, RAB33B, ZBTB49, UBB, MEX3C, PRDM4, LUC7L, ACIN1, SDHA, STING1, TRAPPC6B, HFE, SORBS2, MFAP1, B3GALT9, WAPL, TRAFD1, USP25

Column: JEV2-11-e12232-s013.xlsx-Common_DEGs-Unnamed_1
Caption: Supporting Information  Click here for additional data file
Genes (343): TXNL4B, SHOC2, KDSR, HSPA2, AKT3, ALKBH3, GATA6, NXN, AZI2, TLK2, ZNF274, BACH1, BRAP, ZNF217, PIGV, SORBS2, UBIAD1, TMEM185B, GADD45B, AMMECR1L, ETS1, UBE2W, ZNF773, LRRC20, RABGGTB, FAABTP, DDIT3, OAS2, SHMT2, ASNS, ASAH2B, ZNF771, FAM50B, DBI, CAMSAP1, SLC25A1, ARHGAP26, TBX3, PSEN1, SUDS3, CBR1, SUPT20H, AGFG2, PXMP4, NOTCH1, FBXO42, HFE, PLRG1, UQCRB, ATXN7, CDC37L1, NARS1, MBTPS2, CNBP, CEP104, TTC17, SPG7, FAM229B, TAF9, RAB7A, SLC35F6, CSNK1G3, VAC14, ALOXE3, TLCD5, ITSN2, NSDHL, SCN9A, ZNF827, TIMM44, REPS1, KDM7A, REXO1, SDAD1, GPX3, RCOR2, TAF2, NFIL3, PRELID3A, PRNP, ME2, CNPY4, HMGN3, OSGIN2, TAMM41, POMGNT2, MCTP1, MAP1LC3B, MFHAS1, RAB33B, CBARP, GPBP1L1, IDI1, ENG, POLR1F, MTFR1L, EHD2, CNOT6, YES1, CCDC122, LBR, ZBTB43, GTF3C2, TAOK2, HINT3, SLC39A10, ULBP1, LEPROTL1, MTMR9, R3HCC1L, TMX3, UBE2E2, MARK2, LYPLAL1, APEX1, ACIN1, ABL1, MTRR, DNAJC2, FBXO9, CYP1A1, PYM1, DCP1A, STING1, KIF26B, CEP120, RSL24D1, ADO, PAGR1, SUOX, CCNK, MED24, RNASEL, SLC9A8, PASK, ATP6V0A2, USP53, GOLGA7, HSPA9, GLT8D1, CDAN1, CEBPG, AP1AR, FOXJ2, PSPH, YJU2, HSPA1B, SLC1A5, ASB8, DDX60L, ZDBF2, ARL5B, RAD9A, MOSPD2, LRFN1, TRAPPC6B, RNF169, HEY1, PRDM4, CMTR2, ZNF623, SDHA, COX19, CHRAC1, SLC9A1, STK24, LONRF1, MAGEH1, HERPUD1, DENND3, FYN, SLFN5, KCMF1, OSBPL6, POLH, PIF1, ITM2C, TSPAN12, HEXIM1, TERF2IP, NHERF1, DGKH, SCRN1, TIPE1, LARP1B, ERFE, TRIM47, WAPL, DDHD1, ZDHHC21, BTF3L4, ZNF341, HNRNPLL, POLR3C, CBS, EVC2, SRSF4, GALNT2, CDKN2AIP, EIF3G, AFF1, TSSK6, ATXN2, TMEM267, S1PR5, MAGED1, APLF, DNAAF9, SLC3A2, SLC1A4, TMEM87B, RTL8B, LUC7L, RAB23, LARS1, AIRIM, MRI1, DMTF1, OXNAD1, ZBTB49, CYP20A1, KDM5C, ZNF134, GOT1, ZRANB2, RAP2C, RP9, CDK10, FYRD1, NAA35, LTAP1, ZCCHC9, STRN3, IQCB1, MXD1, SLC25A46, XAF1, DHRS2, ELOVL6, HSPA1A, KANK2, SMG9, RSRC2, ZNF202, PRCP, CLIP1, MOCOS, TCF12, IFRD1, FCMR, GMEB2, BAG3, ZFAND1, PTER, PKD1, MYORG, PCK2, THAP6, NOAZFP, RIPOR1, SCP2, PRTFDC1, GUCY1B1, RMC1, TMEM209, NDUFS3, MYL6B, RNF41, USP25, ADM2, MTHFD2, ZC3H15, CDC42EP4, MECOM, MINK1, TRAPPC10, JOSD1, SNAPIN, ATAD1, ZNF850, SOWAHC, ABCD3, ARRB1, ZBTB10, TOLLIP, CCDC50, LPCAT1, NMT2, KBTBD4, ZFP69B, YARS1, DUS4L, ANXA9, MAP3K6, AKAP10, ZRANB1, RPAP2, TAF6L, ATXN2L, STX3, GARRE1, ZMAT2, FBXL3, C1orf21, OAZ2, ZXDB, LRRC49, BBS10, NFYC, CARS1, PARP8, GPRIN1, TUBE1, SLC61A1, MEX3C, HSPA8, MYPOP, MFAP1, RUNX1, CSRNP2, NMD3, HYLS1, LGR4, NT5C2, WARS1, ZFYVE21, TSLP, SSBP4, PAX8, SFXN3, RAB3GAP2, UBB, RNF19A, WAC, SRRT, GIN1, PNN, TRAFD1, ZCCHC8, PRMT6, BEST1, ACTR1A, GATAD1
